Paper: PMC9217774
Source: Rummagene, which extracts columns of genes from supplementary tables. Genes are given as human symbols even where the study used another organism, and not in the table's order.

Column: 11523_2022_886_MOESM2_ESM.xlsx-Sheet2-Unnamed_1; 11523_2022_886_MOESM2_ESM.xlsx-edit-suptable1-Unnamed_1; 11523_2022_886_MOESM2_ESM.xlsx-Sheet1-unformated-Unnamed_1
Caption: Supplementary file2 (XLSX 283 kb)
Genes (319): ABCB1, ABCC2, ABCG2, ABL2, ADAMTS1, ADAMTS15, ADAMTS6, ADAMTS9, ADAMTSL1, ADGRA2, AKT1, AKT2, AKT3, ALDH1A1, ALK, AMER1, AR, ARAF, ARID1B, ARID2, ASXL1, ATRX, AURKA, AURKB, AXIN1, AXIN2, B2M, BAP1, BARD1, BCL2L1, BCL2L2, BCL6, BCL9, BCOR, BMPR1A, BRAF, BRCA1, BRCA2, BRD4, BTG1, BTG2, CALR, CARD11, CBFB, CBL, CCNA1, CCNB2, CCNB3, CCND1, CCND3, CCNE1, CCNE2, CCNH, CD19, CD58, CD70, CD79B, CDC73, CDH1, CDK1, CDK2, CDK4, CDK5, CDK6, CDK8, CDK9, CDKN1B, CDKN2A, CDKN2B, CDKN2C, CHEK1, CHEK2, CIC, CREBBP, CRKL, CRLF2, CTCF, CTLA4, CTNNB1, CYP1A1, CYP2C8, CYP2D6, CYP3A4, CYP3A5, DAXX, DCUN1D1, DDR2, DOT1L, E2F3, EGFR, EP300, EPHA2, EPHA3, EPHA5, EPHA7, EPHB1, ERBB2, ERBB3, ERBB4, ERCC1, ERCC2, ERCC3, ERCC4, ERCC5, ERG, ESR1, ETV1, ETV4, EZH2, FANCA, FANCG, FANCL, FAS, FAT1, FBXW7, FCGR2B, FGF14, FGF19, FGF3, FGF4, FGFR1, FGFR3, FGFR4, FH, FLCN, FLT1, FLT3, FLT4, FOXL2, FOXP1, FRG1, GATA1, GATA2, GNA11, GNA13, GNAQ, GNAS, GRIN2A, GSK3B, GSTP1, H1-2, H1-4, HGF, HIF1A, HNF1A, HR, HRAS, HSP90AA1, HSP90AB1, HSPA5, IDH1, IFNL3, IGF1, IGF2, IKBKB, IKBKE, IKZF1, IL6, IL7R, INPP4B, INSR, IRF4, IRS1, IRS2, JAK2, JAK3, JUN, KDM5A, KDM5C, KDM6A, KDR, KEAP1, KIT, KMT2A, KMT2C, KMT2D, KRAS, LCK, LMO1, LRP1B, LYN, MAP2K2, MAP2K4, MAP3K1, MAP3K7, MAPK1, MAPK3, MCL1, MDM4, MED12, MEF2B, MEN1, MET, MITF, MLH1, MPL, MTHFR, MUC16, MUC4, MUC6, MUTYH, MYC, MYCL, MYCN, MYD88, NAT2, NBN, NEFH, NF1, NF2, NFE2L2, NFKB1, NFKBIA, NOTCH1, NOTCH2, NOTCH3, NOTCH4, NPM1, NQO1, NTRK1, NTRK2, NTRK3, PAK3, PARP1, PAX5, PAX8, PBRM1, PDCD1, PDGFRA, PDGFRB, PIK3C2B, PIK3C2G, PIK3CA, PIK3CG, PIK3R1, PIK3R2, PIK3R3, PIM1, PMS1, POLB, PRDM1, PRKAR1A, PRKCA, PRKCI, PRKDC, PRKN, PSMB8, PSMB9, PSME1, PSME2, PSME3, PTGS2, PTPRD, PTPRT, RAC1, RAD52, RAD54L, RARA, RB1, RBM10, RECQL4, RET, RHOA, ROS1, RPTOR, RUNX1, RUNX1T1, RXRA, SDHB, SDHC, SDHD, SETD2, SGK1, SH2D1A, SLC19A1, SLCO1B3, SMAD3, SMARCA4, SMARCB1, SMO, SOCS1, SOX2, SOX9, SPEN, SRC, STAG2, STAT3, STK11, SUFU, SYK, SYNE1, TAP1, TAP2, TAPBP, TEK, TENT5C, TET2, TGFBR2, TMSB4X, TNF, TNFAIP3, TNFRSF14, TNFSF11, TOP1, TP53, TPMT, TSC2, TYMS, U2AF1, UBE2K, UBR5, UGT1A1, USH2A, VDR, VEGFA, VEGFB, WT1, XRCC2, ZNF217
